Paper: PMC9832379
Gene lists read by software from the paper's tables and supplementary files (Rummagene). Names were converted to human gene symbols, whatever the organism studied; row order is not kept.

Column: pharmrev.120.000180.nxml--Abbreviation
Caption: RAMPs have been reported to interact with up to 46 GPCRs (**Table 1**)  Reports of GPCRs tested for RAMP interaction, followed by summary statistics GPCRs are grouped by family and sorted alphabetically within each family. Key references are providedADGRF5CELSR2FZD1CaSRADYCAP1R1CALCRLCALCRCRHR1CRHR2GCGRGHRHRGIPRGLP1RGLP2RPTH1RPTH2RSCTRVIPR1VIPR2ACKR1ACKR2ACKR3ACKR4ACKR5ADORA2BB2ADRCCR1CCR2CCR3CCR4CCR5CCR6CCR7CCR8CCR9CCR10CMKLR1CX3CR1CXCR1CXCR2CXCR3CXCR4CXCR5CXCR6F2RL1F2RL3GRP4GPR30GPR50GPR141GPR160GPR176GRP182LGR4P2RY8NTSR1OPRD1S1PR1XCR1
Genes (54): ADGRF5, GIPR, CXCR6, ACKR3, CCR8, GLP1R, GPR160, PTH1R, CXCR4, CCR5, VIPR1, GPR50, GPER1, NTSR1, GHRHR, VIPR2, CMKLR1, ACKR4, CCR2, FZD1, CCR4, ADORA2B, CELSR2, GPR141, P2RY8, GCGR, CALCR, CCR6, CCR9, XCR1, CCR1, SCTR, S1PR1, ACKR2, PTH2R, CXCR3, F2RL3, CXCR5, LGR4, CCR3, CRHR2, F2RL1, CX3CR1, CXCR2, CRHR1, CCR10, CCRL2, GLP2R, ACKR1, OPRD1, GPR176, CALCRL, CCR7, CXCR1
